Paper: PMC11338935
Gene lists read by software from the paper's tables and supplementary files (Rummagene). Names were converted to human gene symbols, whatever the organism studied; row order is not kept.

Column: fcell-12-1410102.nxml-TABLE_1-Heterogeneity_markers
Genes (21): ABCG2 BCL2 CD44 CXCR4 DLL4 DPP4 EZH2 ICAM1 ITGA6 ITGAV KIT KRT14 KRT19 KRT4 KRT5 KRT8 NKX3-1 PROM1 PSCA SOX2 SUZ12
